Source: Rummagene, which extracts columns of genes from supplementary tables. Genes are given as human symbols even where the study used another organism, and not in the table's order.

Genes (6): ID1 MB ELANE NDP AQP1 SPARC
Column: TPG2-18-e70057-s002.docx-0-Prediction_Accuracy_for_Each_Location_Days_to_Flowering; TPG2-18-e70057-s002.docx-8-Location

Genes (11): DKK1 GNE ID1 MB AQP1 NDP SPARC ELANE MITF MCAT CASP4
Column: TPG2-18-e70057-s002.docx-1-Prediction_Accuracy_for_Each_Location_Days_to_Maturity; TPG2-18-e70057-s002.docx-2-Prediction_Accuracy_for_Each_Location_Seed_Weight; TPG2-18-e70057-s002.docx-11-Location

Genes (10): AQP1 MCAT DKK1 CASP4 ID1 SPARC ELANE MITF NDP MB
Column: TPG2-18-e70057-s002.docx-9-Unnamed_0; TPG2-18-e70057-s002.docx-10-Location

Paper: PMC12159719
